Source: Rummagene, which extracts columns of genes from supplementary tables. Genes are given as human symbols even where the study used another organism, and not in the table's order.

Genes (6): BCL2, MYC, RB1, RICTOR, TP53, TP73
Column: CBIN-44-1564.nxml--Gene_signal_name
Caption: samples and also represents the most eminent overexpressed gene in SCLC (Peifer et al., 20**1**)  Genomic alterations in small‐cell lung cancerTP53RB1TP73NOTCHMLL2MYCPI3KBCL2RICTOR

Paper: PMC7496722
